Paper: PMC8686292
Gene lists read by software from the paper's tables and supplementary files (Rummagene). Names were converted to human gene symbols, whatever the organism studied; row order is not kept.

Column: 12920_2021_1148_MOESM1_ESM.xlsx-시트1-GENENAME
Caption: genes causative of dysmorphic facial appearance, cleft palate, and cardiac anomalies (see Additional file **1**)  Additional file 1. Candidate variants identified by whole exome sequencing
Genes (30): ABCA1 ACTN2 ATM CAMTA1 COL4A2 CRB1 DLC1 DNAH10 EDARADD GFM2 GUCA1B HEXB JPH2 KAT6A KRT6C PAPPA2 PAX3 PDE6B PIEZO1 SCNN1B SPTB SPTBN2 SV2A TBX1 TMC1 TRRAP TTN WDR11 WNK4 ZMIZ1
